Source: Rummagene, which extracts columns of genes from supplementary tables. Genes are given as human symbols even where the study used another organism, and not in the table's order.

Genes (10): CCL2 ICAM1 IL1B IL6 IRF1 NFKB1 NFKBIA PTGS2 TNF TNFAIP3
Column: genes-16-00832.nxml-Table_3-Module_in_Tuberculosis_Pathway

Genes (10): IL1A IL1B IL6 IRAK2 ITGAM JAK1 NFKB1 RIPK2 TNF TRAF6
Column: genes-16-00832.nxml-Table_3-Unnamed_3

Paper: PMC12294207
